Source: Rummagene, which extracts columns of genes from supplementary tables. Genes are given as human symbols even where the study used another organism, and not in the table's order.

Genes (14): A2M, AHRR, CEP152, DVL1, DVL2, HMBS, KNL1, ODC1, PLAT, PNRC2, PPP1R16A, RHBDD2, SLC16A6, ZDHHC7
Column: supp_078926.121_Supplemental_Table_S2.xlsx-results_cds_25min_iaadmso-symb_deplot
Caption: Supplemental Material

Genes (8): DDX3X, DDX3Y, DUSP5, H2AC13, MAN1A1, MCM2, ODC1, TUBA1A
Column: supp_078926.121_Supplemental_Table_S2.xlsx-results_cds_25min_3X3Y-symb_deplot
Caption: Supplemental Material

Paper: PMC8594478
